Paper: PMC4347647
Gene lists read by software from the paper's tables and supplementary files (Rummagene). Names were converted to human gene symbols, whatever the organism studied; row order is not kept.

Column: JCB_201408026.nxml--Gene
Caption: protocol. qRT-PCR was performed on the first strand cDNA with the primers listed in **Table 5**  Oligonucleotide primer sets used for qRT-PCR assaysKRT17CXCL9CXCL10CXCL11CXCR3IL17AIL6IL4S100A8S100A9HNRNPKHNRNPDMYCPTGS2CCL22EGR1IL17CEGFRACTBGAPDHRPS18
Genes (21): IL6, CXCL11, CCL22, IL4, EGFR, KRT17, ACTB, CXCL10, S100A8, S100A9, CXCR3, PTGS2, HNRNPK, CXCL9, MYC, IL17A, EGR1, IL17C, HNRNPD, GAPDH, RPS18
